Paper: PMC10283283
Gene lists read by software from the paper's tables and supplementary files (Rummagene). Names were converted to human gene symbols, whatever the organism studied; row order is not kept.

Column: 12979_2023_Article_349.pdf-5-Unnamed_0
Genes (11): CCL11, CCL2, CCL22, CCL5, CCL7, CD40LG, CX3CL1, EGF, IL3, IL6R, VEGFA
